Gene lists read by software from the paper's tables and supplementary files (Rummagene). Names were converted to human gene symbols, whatever the organism studied; row order is not kept.

Genes (564): LAMB1, KRT15, GPR135, OCLN, LHX8, BLOC1S1, SAFB2, TOX4, SNRNP70, RAD51AP2, MT1A, FAM107B, LEFTY1, GET4, RFT1, WIZ, HS3ST2, BIRC6, GLI2, MICA, ODC1, UBE2Q1, ZNF76, TTLL5, VIPR2, LMX1B, NAB2, ALX3, LRAT, EPHA10, PLXNC1, PDX1, KAT7, ZNF718, ZNF738, TULP1, UVRAG, HEG1, ITPR3, LETM1, LRRC37A3, ARMC2, PPP1R10, RSPH6A, ZNF106, ZBTB34, DPYS, SLC2A5, VIT, LEP, ADAP2, IRF8, LHX5, PRR7, SLC2A14, CYP27A1, ZBTB7C, ARFGAP2, PTN, CACNA1E, CFAP97, TMEM220, LGALS7, RPL18A, DLAT, DYNLT5, RBM45, ZDHHC17, SOX17, LATS1, SACK1F, ITPKB, ACRBP, HOXB7, TRPV3, HOXC13, DLEU7, ANKRD45, ZIK1, GRK7, CHD6, BDP1, CLEC11A, PLCH2, SHANK2, FAM117B, MAT2A, ASAP1, WDR38, TMEM201, CNIH1, HOXB3, SV2C, LONP1, LOC728392, PAQR7, ZIC2, ADCY8, CLVS2, TRPS1, USP7, DYNC1LI1, CLOCK, DCBLD1, PLEKHO1, CCDC60, SIPA1L1, CLIC4, PARP15, NKAPL, EEF1A2, SLC9D1, FAM13A, SDK2, ZNF251, TENM4, ZNF347, RABGAP1L, MDGA2, GOLPH3, RBM4B, NDUFS4, KLHL17, TRIM59, LDLRAP1, FMN2, UBR4, GNB1, BHLHE23, RSPH9, HOXA9, HOXA7, GAL3ST3, FBXL14, INPP5F, DOT1L, NPTX2, RRM1, THSD4, MAGI2, DUSP29, ZNF600, NPY, RAD54L2, CNPPD1, ELL2, SORCS3, GPC5, EFCAB8, GLTP, ST6GALNAC5, METTL16, PHETA2, SESN3, ADORA3, QPCT, ZNF608, CELSR2, FOXK1, CAPZB, CXCL5, COL14A1, PEMT, MOB1B, YWHAG, HOXD12, CRYGC, ZNF677, RMND1, ZNF98, ARL5C, MCCC2, WNT5B, HCK, ITGA8, HOXC9, DLG5, LRMDA, TMEM154, ROPN1B, IMMP2L, LASP1, TXNRD1, TRH, RFTN1, ALKAL1, DOK6, HAPLN3, GALNTL6, TMEM240, RAPGEFL1, C14orf39, ZNF486, DLL1, HLA-A, HECW2, SCRT1, PCNT, TNS1, PEX5L, C5orf34, VAX1, LEFTY2, COL27A1, EVPLL, RAB3B, SMG9, FMO1, CRHBP, NEUROD1, ZNF671, PAX5, CPAMD8, FBXL4, FAM20B, CDIP1, PAWR, ZNF132, ECEL1, NETO1, FOXD4, HOXD13, VSTM2A, SUGCT, S100A9, SND1, SH3RF3, RGS20, ZCCHC14, ZNF280B, NRM, PELP1, AMFR, MMP9, ITGB5, VPS52, DYNC1H1, ZNF148, POMK, NCAM2, CA8, SLFN13, PCSK1, TMEM87B, NKD1, BOC, CLIC1, GRIK4, MRPS27, CHAF1B, SLC35F1, EGFL8, REV3L, PRKCA, ZBTB18, DNAH17, SS18L2, FOXJ3, EIPR1, ZNF701, HS3ST1, RGS22, TSPYL4, SHF, DENND4C, MOS, PRDM13, GRIN2B, ELMO1, ELAVL4, PHACTR1, SOCS7, FILIP1, ZNF836, BBLN, EXPH5, INA, ZDHHC8, TFAP2D, GCM2, SHISAL1, ZFP82, GRIP2, TANC2, PLXNA2, SNCAIP, EVX2, XKR4, LTC4S, HEXB, TP53AIP1, TADA2B, RNF220, ASCL1, AVPR1A, STK17A, RFX4, EN2, KCNA3, CA3, SIM1, XKR7, COL24A1, SEMA3F, SNX4, ZNF418, HOXD10, SNAPC3, FRMD5, DCPH1, ITPKC, TMEM192, MROH6, SPEG, SPSB4, ZNF431, PRICKLE2, FOXC2, PXDNL, PLD5, HOXD9, PDE3B, MEI1, GBE1, ADGRA1, GREM1, TANGO6, SVIP, FAM135B, LBX2, CD9, PSD, SH3RF1, FRYL, EXD2, PRDM14, SOX11, KRT71, AHDC1, CCDC40, TACR3, BEND6, COG7, GDF6, GABRG3, SNX32, GATA6, BAHCC1, TOP3A, CR1L, SPRED2, BTNL9, RPL3L, HSPG2, NEMP2, LAMP5, TMEM196, ALPK2, CLIP3, MANEA, ZNF808, ODF2, TRRAP, SSBP2, CNTNAP5, IGF2BP3, JAZF1, STAT5B, PTH2, CHSY1, ISL2, POM121L2, KHDRBS2, DRD5, SPARC, ZNF625, C4BPA, SLITRK5, SIX6, RAB31, EGR4, LHX2, SRRM4, TLX2, LDLRAD2, CNPY1, TSPYL5, ZNF540, FSIP1, ZC3H3, FAM110C, GNB4, FOXD4L3, TBXT, LYPD5, C8orf74, SMO, CHD7, EHD3, DPY19L2, MGST2, UNC119B, SGK1, ZNF814, PPP1R9B, MAP4K3, CDRT4, CRTC2, RXFP3, HDHD2, SUSD6, SAPCD1, TAOK1, GOLIM4, SHISA3, ZNHIT3, ALDH3A1, ZNF177, XYLT2, TLDC2, PLAGL2, NOM1, RAI1, ZNF582, FHL2, TBX6, HKDC1, ZNF845, GAN, TMED2, NTN1, ONECUT2, MMP28, FRZB, SAXO1, FOXF1, CBR1, HCN1, ZNF574, FREM3, SYT8, ZNF737, AKR1C8, SHISA5, ILDR2, FXR2, AOPEP, PPP2R2A, CASR, SH3PXD2A, HOXB13, C1orf21, CD8A, ZBED8, GJD2, CACNA2D3, GRHPR, CRADD, SPMIP3, HORMAD2, TRERF1, DAPL1, KCNJ3, ACTA1, CYP11A1, FOSL2, MACF1, ZGRF1, MEOX2, GREB1L, HADHA, N4BP2, ARHGEF12, WRAP73, EFNA5, KRT7, ISL1, DPP9, FLOT1, PWP2, NUP93, IGFBP5, PPFIA3, FOXF2, CYP26C1, HMX2, NID2, SNX31, GPR68, BFSP2, IMPA2, ZNF215, C1R, SLC48A1, PDK2, GPR88, KCNK12, FAM43A, SCTR, ST13, PIEZO2, KLF11, COL7A1, PPP1R16B, TAL1, DDAH2, GEMIN4, SLC6A2, CARTPT, PDGFRB, EPHX2, HOXC4, MTCH2, INTS1, SLC7A14, LGALS2, ADAMTSL5, HOXA11, LAPTM4B, SNX19, NEK7, CTDSP2, MYO5C, UBTD1, LIMD2, TNPO3, MINDY4, TWIST1, NXPH1, PGLYRP2, FOXD4L1, TFAP2A, NFAM1, LHX1, SLC32A1, HOXB1, ZNF154, ANKRD11, HAAO, MEF2C, SMYD3, ADAM19, NOL4, QSER1, EFEMP2, AHNAK, SCT, GDPD5, SLC49A3, EPDR1, IGF1R, ZNF257, TOPORS, OLIG3, HELZ, EVA1A, SLC20A1, TMEM144, CDO1, HOXA2, SYNGAP1, SGIP1, CHST11, CDK14
Column: pone.0215055.s003.xlsx-Tabelle1-UCSC_REFGENE_NAME
Caption: Applying an FDR<1x10-9, we identified 2,192 CpG loci corresponding to 978 genes differentially methylated (**S3 Table**)  Detailed overview of methylated CpG-loci of the samples included in the DNA methylation analyses.(XLSX)  Click here for additional data file

Paper: PMC6456184
